Paper: PMC9315447
Gene lists read by software from the paper's tables and supplementary files (Rummagene). Names were converted to human gene symbols, whatever the organism studied; row order is not kept.

Column: fonc-12-791332.nxml--Gene_ID; fonc-12-791332.nxml--Gene_name; Table_1.xlsx-Table_3-Table_3_Top_20_differently_genes_in_m6A-seq_RNA-seq_TCGA_Tumor_Normal; Table_1.xlsx-Table_3-Unnamed_1
Caption: identified ( Figure 5A ). The top 20 differently expressed genes are listed in **Table 3**  Top 20 differently genes in m6A-seq&RNA-seq&TCGA (Tumor/Normal)EN2SLCO5A1GPRIN1TTNSLCO4A1-AS1HSD17B2PKHD1L1TUBA4BLINC01460CD300LGSLC24A2GPR4FCRL5RSPH4ACOL6A6AC092868.1SLITRK2SOX21-AS1SPEF1AL365181.2
Genes (15): CD300LG, COL6A6, EN2, FCRL5, GPR4, GPRIN1, HSD17B2, PKHD1L1, RSPH4A, SLC24A2, SLCO5A1, SLITRK2, SPEF1, TTN, TUBA4B

Column: Table_1.xlsx-Table_1-Table_1_Top_20_differently_methylated_m6A_peaks_in_Tumor_vs_Normal; Table_1.xlsx-Table_1-Unnamed_1
Caption: Click here for additional data file
Genes (13): ARHGEF4, CHST7, DNHD1, EN2, FZD2, GPRIN1, HAND2, JAKMIP3, OR7C1, OSGEPL1, SLCO5A1, TAF1L, TTN

Column: Table_1.xlsx-Table_2-Table_2_Top_20_differently_genes_in_m6A-seq_RNA-seq_Tumor_Normal; Table_1.xlsx-Table_2-Unnamed_1
Caption: Click here for additional data file
Genes (15): CD300LG, CHST7, COL6A6, EN2, FCRL5, GPR4, GPRIN1, HSD17B2, PKHD1L1, RSPH4A, SLC24A2, SLCO5A1, SLITRK2, TTN, TUBA4B
